Paper: PMC12283403
Source: Rummagene, which extracts columns of genes from supplementary tables. Genes are given as human symbols even where the study used another organism, and not in the table's order.

Column: 41588_2025_2217_MOESM4_ESM.xlsx-Supplementary_Table_3-Unnamed_1
Genes (8): DNMT3A, KMT2D, SF3B1, ATM, IDH2, TET2, BCORL1, ASXL1

Column: 41588_2025_2217_MOESM4_ESM.xlsx-Supplementary_Table_5-Unnamed_8
Genes (45): CUL3, PDS5B, MYH11, TLX3, DNMT3A, SH2B3, RB1, ASXL1, AXIN2, TSC2, FGFR1, VHL, GRIN2A, TET2, CUX1, PTPN11, MSH6, BCORL1, CALR, CREBBP, KMT2A, KMT2D, PRPF40B, STAG2, ATM, SDHC, MUC4, KIAA1549, FLCN, SF3B1, CDK4, PCMTD1, MAP2K2, RUNX1, AXIN1, NOTCH1, MET, ERCC2, PRPF8, PABPC1, AFF4, PPM1D, ATP1A1, SRC, NF1

Column: 41588_2025_2217_MOESM4_ESM.xlsx-Supplementary_Table_6-Supplementary_Table_6_Structural_variants_that_potentially_act_as_drivers_of_hematological_malignancies
Genes (21): TM2D3, RBFOX1, PRAME, TNFAIP3, MPL, ARHGEF38, RB1, DLEU7, RPA2, ETV6, PPA2, ATM, JAK2, PERP, RYBP, L3MBTL1, NF1, DNMT3A, CHEK2, PTPRT, TET2
